Gene lists read by software from the paper's tables and supplementary files (Rummagene). Names were converted to human gene symbols, whatever the organism studied; row order is not kept.

Genes (47): ADH5, APOBR, APOC1, APOC2, APOC4, APOE, ARHGAP15, ARHGAP27, BAG4, CADM2, CELF1, EIF3C, ERCC3, EVI2A, GALNT6, GINS2, HLA-DRB1, KANSL1, LIAS, LSM1, MAMSTR, METAP1, MRPL33, MS4A6A, MYBPC3, NIP7, NRBP1, NSF, NUCKS1, NUP160, PLEKHM1, PSMC3, PVR, SMURF1, SNX17, SPNS1, STAM2, TBX6, TEF, TLR10, TOMM40, TUFM, TULP2, UGDH, YPEL3, ZNF233, ZYX
Column: 13059_2021_2478_MOESM3_ESM.xlsx-Supplementary_Table_8-Unnamed_2
Caption: We applied SUPERGNOVA to estimate local and global genetic correlations among **3**  Additional file 3. Supplementary tables 1-26

Genes (42): ACSS1, ADM, APOBR, ATXN2L, BAG4, CASS4, CELF1, CYB5B, DDX17, EIF3C, EPHA1, EVI2A, GDPD3, GIT1, HLA-DRB1, HYAL1, INO80E, LRRC37A2, LSM1, MAPK3, MEI1, MS4A13, MS4A4A, MS4A6A, MS4A6E, MYBPC3, NIP7, NSF, NUP160, PAFAH1B1, PPP1R15A, PSMC3, RASIP1, SPNS1, SREBF1, STAM2, SUPT6H, TNFSF13, TOMM40, TUFM, XPO6, ZNF513
Column: 13059_2021_2478_MOESM3_ESM.xlsx-Supplementary_Table_9-Unnamed_2
Caption: We applied SUPERGNOVA to estimate local and global genetic correlations among **3**  Additional file 3. Supplementary tables 1-26

Genes (7): ATXN7L1, EFCAB10, KMT2E, LHFPL3, PUS7, RINT1, SRPK2
Column: 13059_2021_2478_MOESM3_ESM.xlsx-Supplementary_Table_13-Unnamed_2
Caption: We applied SUPERGNOVA to estimate local and global genetic correlations among **3**  Additional file 3. Supplementary tables 1-26

Paper: PMC8422619
